Paper: PMC4239369
Gene lists read by software from the paper's tables and supplementary files (Rummagene). Names were converted to human gene symbols, whatever the organism studied; row order is not kept.

Column: 12864_2014_6663_MOESM8_ESM.xlsx-Sheet1-Gene_ID
Caption: We obtained 6,0**8**  Additional file 8: Table S5: The detailed features of RefSeq genes completely or partial overlapped with CNVRs. (XLSX 592 KB)
Genes (1968): AACS, AARS2, ABCC1, ABCC4, ABCC6, ABCD2, ABCD3, ABCE1, ABCF2, ABHD13, ABLIM1, ABRAXAS1, ABRAXAS2, ABTB1, ACACA, ACADL, ACADS, ACADSB, ACAN, ACAP2, ACAT2, ACLY, ACOT9, ACOX1, ACSL1, ACSL5, ACTG1, ACTG2, ACTN1, ACTR5, ACVR1, ACYP2, ADAM12, ADAM33, ADAM9, ADAT1, ADCK1, ADCY5, ADCYAP1R1, ADD1, ADD3, ADGRG6, ADGRL2, ADH6, ADIPOR2, ADK, ADORA1, ADORA3, ADPGK, ADRM1, ADSL, AGO3, AGO4, AGRN, AIDA, AKAP17A, AKAP9, ALAS1, ALDH3A2, ALDH4A1, ALG12, ALKBH1, ALKBH2, ALX4, AMD1, AMPD3, ANGEL1, ANGPT1, ANGPTL2, ANGPTL5, ANKDD1A, ANKHD1, ANKRD10, ANKRD16, ANKRD26, ANKRD27, ANKRD44, ANKS1B, ANOS1, ANP32E, ANPEP, ANXA11, ANXA2, ANXA6, AP1G1, AP2A2, AP2M1, APBB1IP, APIP, APLF, APOB, APOOL, APP, APPBP2, APRT, AQP1, ARB2A, ARCN1, ARFGAP1, ARFGAP3, ARFIP1, ARHGAP15, ARHGAP19, ARHGAP21, ARHGAP25, ARHGAP8, ARHGEF6, ARID3B, ARIH1, ARL6IP1, ARL6IP5, ARNT, ARPC1A, ARPC1B, ARPC3, ARPP19, ARRDC1, ARSH, ASAH1, ASB13, ASB3, ASB6, ASB7, ASF1A, ASMT, ASNSD1, ASS1, ATE1, ATF2, ATF4, ATG4A, ATG4B, ATG5, ATG7, ATOH8, ATOSA, ATP1B3, ATP23, ATP2A2, ATP2B1, ATP5F1C, ATP5MC3, ATP5MK, ATP6AP1, ATP6V0A1, ATP6V0A2, ATP6V0E1, ATP6V1A, ATP6V1B2, ATP6V1D, ATP6V1E1, AVEN, AVPR2, AZIN1, B4GALT6, BAK1, BANP, BARD1, BARX2, BAZ2B, BBS2, BCAP29, BCL11A, BCL2, BCL6, BCO1, BCS1L, BDH1, BEAN1, BEND7, BHLHE40, BICC1, BIN1, BIRC2, BLMH, BLNK, BMP15, BMP4, BMP5, BMPER, BMPR1B, BMPR2, BMS1, BNIP3L, BORCS5, BPGM, BRCA2, BRD1, BRD8, BRINP1, BRIP1, BRS3, BRSK2, BSG, BST1, BTBD1, BTBD9, BTG1, BTG4, BUB1B, BUD13, BUD23, BZW1, C1D, C3AR1, C4A, C4BPA, CA2, CAB39L, CACNA1B, CACNA1D, CACNA2D1, CACNG3, CALB2, CALCRL, CALD1, CALM1, CAMK2A, CAMK2D, CAMK4, CAMKMT, CAMLG, CAPN3, CAPZA1, CAPZB, CARMIL1, CASP8, CASQ2, CASTOR2, CAT, CAV1, CAV2, CAVIN1, CBFA2T3, CBL, CBX3, CCDC50, CCDC61, CCDC93, CCL20, CCL4, CCND2, CCND3, CCNE1, CCPG1, CCR7, CCR8, CCT5, CCT6A, CCT7, CCT8, CD200, CD200R1, CD247, CD36, CD38, CD44, CD74, CD80, CD82, CD8A, CD99, CDA, CDC14A, CDC16, CDC20, CDC25A, CDC27, CDC42BPA, CDC73, CDCA3, CDCA7L, CDH1, CDH13, CDH2, CDH20, CDH4, CDH6, CDHR1, CDK1, CDK5RAP3, CDK6, CDKN1B, CDKN2A, CDKN2B, CDX1, CECR2, CELF1, CELF2, CEND1, CENPH, CENPI, CENPP, CENPQ, CEP112, CEP20, CEPT1, CERS1, CFAP36, CFI, CHAC2, CHAF1A, CHAF1B, CHD1, CHD2, CHEK2, CHERP, CHIA, CHID1, CHM, CHMP4B, CHMP7, CHORDC1, CHP1, CHRM3, CHRNA4, CHST6, CHTF8, CHUK, CIAPIN1, CIB1, CIDEC, CISD1, CITED2, CKAP5, CKB, CKMT1A, CLASP2, CLDN10, CLDN2, CLDN3, CLDN5, CLINT1, CLK3, CLN5, CLN8, CLOCK, CLTA, CLTB, CLTC, CMPK1, CMTM3, CNBP, CNDP2, CNOT1, CNOT4, CNOT9, CNP, CNPPD1, CNRIP1, CNTF, CNTFR, CNTN5, CNTNAP5, COCH, COG1, COG4, COG7, COL12A1, COL14A1, COL22A1, COL3A1, COL4A2, COL6A2, COL6A3, COL8A1, COMMD4, COMMD5, COMMD8, COPA, COPB1, COPG1, COPS2, COPS3, COPS4, COPS8, COQ9, CORO1C, COX10, COX6C, CPEB1, CPM, CPNE2, CPNE8, CPQ, CPT1A, CRADD, CREBL2, CRELD2, CRH, CRHR1, CRK, CRY2, CRYBA2, CRYGN, CSDE1, CSK, CSNK1A1, CSNK1D, CSNK1E, CSNK1G1, CSTF2, CSTF3, CTBP1, CTCF, CTDSPL, CTDSPL2, CTNNA2, CTNNA3, CTNNB1, CTPS2, CTSA, CTSK, CTSO, CTSS, CTTN, CUL2, CUTC, CWC22, CXCL12, CYB5A, CYCS, CYGB, CYP26A1, CYP2C18, CYP4V2, CYP51A1, DAAM1, DACH1, DACH2, DAG1, DAP, DAPP1, DAZAP1, DAZL, DBI, DBT, DBX2, DCAF7, DCK, DCLK1, DCLRE1A, DCN, DCTD, DCUN1D1, DDAH1, DDX19B, DDX3X, DDX5, DDX6, DEAF1, DEGS1, DEK, DENND10, DENR, DEPDC7, DGKZ, DGUOK, DHCR24, DHRS11, DHX15, DHX30, DHX38, DIO2, DKK3, DLST, DLX5, DLX6, DMD, DNA2, DNAJB14, DNAJB9, DNAJC2, DNAJC24, DNAJC27, DNAJC5, DNAJC7, DNM1L, DNTT, DOHH, DOK3, DOLPP1, DPF3, DPH6, DPYS, DRD3, DRD4, DRG1, DRG2, DROSHA, DSTYK, DTNBP1, DTYMK, DUSP10, DUSP12, DYM, DYNC1LI2, DYRK1A, DZANK1, E2F6, EAPP, EARS2, EBF1, EBF2, EDC3, EDNRA, EED, EEF1A1, EFCAB14, EFHC2, EFHD1, EFNA5, EFNB2, EFTUD2, EGFL6, EGFR, EHMT1, EI24, EIF2AK2, EIF2S1, EIF2S2, EIF3E, EIF3H, EIF3J, EIF3L, EIF4A2, EIF4A3, EIF4G2, EIF5, EIF5A2, EIF5B, ELAVL1, ELF1, ELL, ELN, ELOC, ELOVL1, ENAH, ENO1, ENPP4, ENTPD1, ENTPD2, EPAS1, EPHA1, EPHA3, EPHA4, EPHA5, EPHB2, EPHB6, EPHX2, ERBB4, ERCC3, ERG, ERGIC2, ERH, ERICH1, ERLIN1, ERP29, ESRP2, ESRRG, ETFA, ETS2, ETV5, ETV6, EVC, EVC2, EWSR1, EXOC7, EXOC8, EXOSC10, EXOSC2, EXOSC7, EYA2, F2, F9, FABP6, FAHD1, FAM133B, FAM177A1, FAM53A, FAM76A, FANCA, FANCI, FAR1, FARSB, FASN, FAT3, FBH1, FBLN1, FBXO7, FBXO8, FBXW2, FBXW5, FECH, FETUB, FGA, FGB, FGF1, FGF10, FGF13, FGF14, FGF16, FGF18, FGF19, FGF7, FGFR1, FGFR1OP2, FGFR3, FGFRL1, FGG, FHIT, FHOD1, FLII, FLNB, FLT1, FMN1, FNDC3A, FOXG1, FOXN2, FOXN4, FOXP1, FPGT, FRZB, FSCN1, FST, FSTL4, FTCD, FTH1, FTO, FUBP1, FUBP3, FURIN, FUT7, FXR1, FXYD6, FYN, FZD1, FZD10, FZD3, FZD6, FZD7, G3BP1, GABPB1, GABRA1, GABRB2, GABRB3, GABRG2, GABRQ, GAD1, GALK2, GALNT1, GALNT18, GALNT6, GALR2, GALR3, GANC, GATA3, GATA4, GATA5, GATD1, GCHFR, GDF3, GDI2, GDPD5, GEMIN2, GEMIN6, GET1, GFI1B, GFOD2, GFPT1, GFRA1, GHITM, GHR, GHRHR, GHRL, GIGYF2, GINS1, GK5, GLCCI1, GLG1, GLI2, GLRX3, GLRX5, GLS, GLT8D1, GLUL, GLYR1, GMPPB, GMPR, GNAI1, GNAI2, GNAL, GNAO1, GNAQ, GNAT1, GNG2, GNRH1, GNS, GOLM2, GORASP1, GOT2, GPATCH3, GPHN, GPHRB, GPI, GPM6A, GPM6B, GPR107, GPR158, GPS1, GPX7, GRB10, GRB2, GRIA2, GRIA3, GRIA4, GRIN1, GRK4, GRP, GSC, GSDMA, GSN, GSPT1, GTF2A1, GTF2H1, GTF2H4, GTF3C3, GUSB, GXYLT1, GYG1, HACL1, HADHA, HAGH, HAO1, HAPLN1, HAT1, HAVCR1, HBEGF, HCLS1, HDAC1, HDAC11, HDAC2, HDAC3, HDAC4, HDAC9, HDLBP, HEMK2, HERC2, HES5, HIBADH, HIBCH, HIC2, HIGD1A, HIPK3, HNRNPA2B1, HNRNPAB, HNRNPDL, HNRNPH1, HNRNPH3, HOXB1, HPGDS, HPSE, HS2ST1, HSBP1, HSDL1, HSF2, HSP90AA1, HSP90AB1, HSP90B1, HSPA4L, HSPA9, HSPB1, HSPB2, HSPD1, HSPE1, HSPH1, HTR1A, HVCN1, HYCC1, HYDIN, HYI, HYPK, IAPP, IDH2, IDH3A, IFI27L2, IFIH1, IFNGR1, IFNGR2, IFRD1, IFT38, IFT52, IFT81, IGF1R, IGF2, IGF2BP1, IGF2R, IGFBP2, IGFBP4, IGLL1, IK, IKBKB, IKZF1, IKZF5, IL17RD, IMMP2L, IMP4, IMPG2, ING4, INHA, INHBA, INO80, INPP5K, INSIG1, INTS8, IP6K2, IPPK, IRAK2, IRF1, IRF5, IRF7, IRF8, IRX2, ITGA8, ITGA9, ITGB3, ITM2A, ITM2C, ITPK1, ITPKA, ITPR1, JARID2, JAZF1, JKAMP, JMJD1C, JPT1, JUN, KARS1, KAT7, KATNB1, KCND2, KCND3, KCNIP4, KCNMA1, KCNMB4, KCTD7, KCTD9, KDELR3, KDSR, KERA, KHDC4, KIAA0586, KIF11, KIF18A, KIF20A, KIF23, KIF3B, KIF4A, KIF5C, KIFBP, KIT, KITLG, KLHDC4, KLHL10, KLHL13, KPNA1, KPNA2, KPNA4, KPNA6, KRIT1, KRR1, KRT5, KRTAP10-4, KTN1, LACTB2, LAMA1, LAMB4, LAMP1, LAPTM4A, LARGE2, LARP4, LASP1, LCLAT1, LCMT1, LCORL, LDB2, LDB3, LDHA, LDHB, LECT2, LEFTY2, LEPROT, LFNG, LGALS3, LGI1, LHX3, LHX8, LIG4, LIMD2, LIMS1, LIN28A, LIN28B, LINGO1, LMBR1, LMBRD1, LMNB2, LOX, LPAR4, LPCAT2, LPGAT1, LPP, LRP5, LRP8, LRPAP1, LRRC28, LRRC40, LRRK2, LRRN1, LSAMP, LSM14A, LSP1, LTA4H, LTBP1, LUC7L2, LUC7L3, LUZP2, MAEA, MAF, MAFA, MAFF, MAFG, MAGI2, MAGT1, MAL2, MAP2K2, MAP2K3, MAP2K5, MAP6, MAPK11, MAPK9, MAPRE2, MARCHF5, MARCHF8, MASP1, MASP2, MATN3, MBNL1, MBOAT2, MBP, MC1R, MCFD2, MCL1, MCM8, MDGA1, MDK, MDM2, MEAF6, MEAK7, MED20, MED27, MED8, MEF2A, MEF2D, MEIS2, MEMO1, METAP2, METTL15, MFAP1, MFAP3, MFSD1, MGAT4A, MGAT4C, MGLL, MGST3, MIB2, MICAL1, MID1, MIER1, MITF, MKLN1, MLNR, MMADHC, MMD, MME, MMP16, MND1, MOB4, MORF4L1, MORN4, MPC1, MPHOSPH8, MPP1, MPPE1, MRE11, MRPL13, MRPL48, MRPL53, MRPS14, MRPS18C, MRPS5, MRTO4, MSN, MSRB1, MSX1, MT4, MTAP, MTF1, MTMR14, MTMR2, MTMR8, MTNR1A, MTNR1B, MTPN, MVB12B, MYCN, MYF5, MYF6, MYH10, MYH11, MYH7, MYH7B, MYH9, MYL10, MYL3, MYLIP, MYLK, MYO9B, MYOG, MYOM1, MYOZ2, MYSM1, NAB1, NACA, NACC2, NADK, NAMPT, NANP, NAV3, NBEA, NBL1, NCF4, NCOA1, NCOA7, NCS1, NCSTN, NDE1, NDEL1, NDFIP2, NDUFA8, NDUFC2, NEBL, NEDD1, NEGR1, NEIL2, NELFB, NELFCD, NELL2, NES, NET1, NEURL1, NF2, NFE2L1, NFE2L2, NFIA, NFKBIA, NFYA, NGB, NGEF, NHLRC2, NIPSNAP1, NIPSNAP2, NKAIN2, NKX2-5, NKX6-2, NLGN1, NLGN4X, NME4, NMRAL1, NOC2L, NOG, NOTCH2, NOVA1, NOX1, NPFFR2, NPM1, NR0B2, NR2E1, NR3C1, NR3C2, NR5A1, NR5A2, NRAS, NRBF2, NRBP1, NRCAM, NRF1, NRK, NRN1, NRTN, NRXN1, NRXN3, NSFL1C, NSL1, NSUN2, NT5C3A, NTF3, NTM, NTN3, NTRK1, NTRK2, NTRK3, NUCB2, NUCKS1, NUCLEOLIN, NUDT14, NUDT16L1, NUDT3, NUF2, NUFIP1, NUMB, NUP107, NUP188, NUP50, NUP58, NUP85, NUP93, NUSAP1, NVL, OAT, ODC1, OGA, OGDH, OIP5, OLA1, OLFM1, OPA1, OPN4, OR8D4, ORC2, OSR1, OSTC, OTC, OTULINL, OTX2, P2RX4, P2RY8, P4HA2, P4HB, PAAF1, PACSIN2, PAFAH1B2, PAICS, PAK1, PALD1, PALS1, PANK4, PARD3, PARD6B, PARK7, PARN, PAX2, PAX5, PAX6, PAX7, PAX9, PBK, PBLD, PBRM1, PBX1, PCBD2, PCDH1, PCDH10, PCDHA1, PCDHA11, PCDHA12, PCDHA2, PCDHA3, PCDHA4, PCDHA5, PCDHA6, PCDHA7, PCDHA8, PCDHA9, PCDHGA2, PCDHGC3, PCGF5, PCM1, PCMTD1, PCSK7, PDCD10, PDCD2, PDCD6IP, PDE3B, PDE6G, PDGFB, PDGFC, PDGFD, PDHX, PDIA3, PDK4, PDLIM7, PDP1, PDPK1, PDS5B, PDZD11, PECR, PEDS1, PEMT, PER2, PERP, PEX10, PEX2, PEX5, PFKP, PFN2, PGM2, PGP, PGRMC1, PGRMC2, PGS1, PHB1, PHF14, PHF20L1, PHF21A, PHKB, PHLDA2, PHOSPHO1, PHYHIPL, PI15, PIAS1, PIK3CB, PIP4K2A, PLA2G10, PLA2G2E, PLA2G6, PLA2G7, PLCZ1, PLD5, PLEK, PLEKHA2, PLEKHA3, PLEKHJ1, PLEKHM1, PLPP3, PM20D1, PMM2, PMS1, PNOC, PNPLA2, PNPLA7, PNPLA8, PNRC2, PODXL, POFUT1, POGLUT1, POLD3, POLE2, POLR2B, POLR2C, POLR2H, POLR3A, POMC, POMT1, POPDC1, POPDC2, POPDC3, POSTN, POT1, POU1F1, POU2F1, POU4F3, PPARA, PPARGC1A, PPAT, PPHLN1, PPIF, PPIH, PPIL2, PPM1B, PPME1, PPP1CB, PPP1CC, PPP1R12A, PPP1R21, PPP1R7, PPP2R2A, PPP2R5C, PPP3CB, PPP4R2, PPP6R3, PRDX1, PRDX6, PRELID1, PRELID3B, PREP, PREPL, PRIM2, PRIMA1, PRKAB2, PRKAG2, PRKAR1A, PRKCI, PRKD1, PRKRIP1, PRLR, PRMT3, PRPF3, PRPH2, PRRX1, PRRX2, PRSS2, PRSS3, PRTFDC1, PRTG, PSMA1, PSMA3, PSMA6, PSMA7, PSMB1, PSMC1, PSMC2, PSMC5, PSMD10, PSMD2, PSME3IP1, PSME4, PSPC1, PSPH, PTBP1, PTCH1, PTDSS2, PTGES3, PTGS2, PTH1R, PTHLH, PTK2, PTN, PTPMT1, PTPN1, PTPRA, PTPRG, PTPRJ, PTPRS, PTPRU, PTPRZ1, PTRH2, PTTG1, PUF60, PUM2, PUSL1, PVALB, PWP1, PYGO1, QKI, QRICH1, QTMAN, QTRT2, RAB10, RAB11B, RAB14, RAB18, RAB1A, RAB24, RAB32, RAB43, RAB5A, RAB5C, RAB6A, RAB9A, RABGAP1L, RABL2B, RABL3, RAD18, RAD21, RAD54L2, RAE1, RALGAPA1, RALGAPB, RALYL, RAMAC, RAMP3, RAN, RAP1B, RAP1GAP2, RARB, RARRES2, RARS1, RASA2, RASA4, RASGEF1C, RASSF2, RAX, RBBP4, RBBP7, RBL2, RBM19, RBM22, RBM5, RBM6, RBMS1, RBMX, RBX1, RCN2, RDH10, RDM1, RDX, RECQL, RECQL5, REG4, RELB, RELL1, REPS1, RER1, REV1, RFC1, RFC4, RFFL, RFNG, RFT1, RFTN1, RFTN2, RGL1, RGP1, RGR, RGS17, RGS3, RGS6, RGS7, RGS9BP, RHBG, RHCG, RHD, RHOB, RHOQ, RHOT1, RIMBP2, RIT1, RLIM, RNF11, RNF113A, RNF114, RNF123, RNF13, RNF141, RNF166, RNF220, RNF25, RNF4, ROCK1, ROR1, RORA, RORB, RPA1, RPAP3, RPE65, RPL22L1, RPL3, RPL30, RPL9, RPN2, RPRD1A, RPRD1B, RPS10, RPS14, RPS24, RPS3A, RPS4X, RPS6KB1, RPS8, RPSA, RREB1, RRM1, RRN3, RSL1D1, RTN1, RTTN, RUFY1, RUNX1, RUNX1T1, RUVBL1, RXYLT1, RYR3, SALL1, SALL3, SAMD11, SAP130, SARAF, SASS6, SATB2, SBF2, SBNO1, SCAF11, SCAF4, SCCPDH, SCN2A, SCNN1A, SCOC, SCRN3, SCT, SCYL3, SDC3, SDCBP, SDF4, SDK1, SDK2, SDR16C5, SEC13, SEC24B, SELENOF, SELENOI, SELENOS, SEMA3A, SEMA3C, SEMA3E, SEMA3F, SEMA7A, SEPTIN7, SEPTIN8, SEPTIN9, SERINC1, SERPINF1, SERPINI1, SERTAD2, SET, SETD5, SF3A1, SFXN1, SGF29, SGK1, SGK3, SGMS1, SGTB, SH3GL3, SHISA5, SIK1, SIPA1L1, SIRAL1, SIRT1, SIVA1, SIX6, SKIC8, SLBP, SLC10A7, SLC12A7, SLC16A1, SLC16A3, SLC16A7, SLC17A6, SLC18A3, SLC1A2, SLC22A5, SLC23A2, SLC25A13, SLC25A15, SLC25A22, SLC25A36, SLC25A4, SLC25A6, SLC26A5, SLC2A8, SLC30A4, SLC30A6, SLC38A12, SLC39A9, SLC40A1, SLC46A3, SLC47A1, SLC47A2, SLC66A1, SLC6A4, SLC6A6, SLC71A1, SLC7A6OS, SLC9A1, SLC9A8, SLC9A9, SLC9D1, SLIT1, SLIT2, SLIT3, SLMAP, SLU7, SMARCE1, SMC4, SMIM12, SMPDL3B, SMYD4, SMYD5, SNAP29, SNAP91, SNCA, SNRPA1, SNRPD3, SNTB1, SNUPN, SNX10, SNX14, SNX16, SNX20, SNX3, SNX5, SNX6, SOBP, SOCS1, SOCS2, SOCS5, SOD1, SOD2, SOX18, SOX3, SOX5, SOX8, SOX9, SP3, SPATA2, SPCS3, SPECC1L, SPG21, SPON1, SPPL2B, SPRED1, SPTAN1, SPTLC2, SRC, SREBF1, SRGAP3, SRP14, SRP68, SRP9, SRPRA, SRRD, SRSF10, SRSF7, SSB, SSBP3, SSR1, SSRP1, SSU72, ST13, ST3GAL1, ST3GAL2, ST3GAL3, ST6GAL1, ST6GAL2, ST6GALNAC1, ST7, ST7L, ST8SIA1, STAM2, STAT1, STAT4, STAT5B, STAU1, STK26, STK3, STK38L, STK4, STMN2, STRA6, STRADA, STRBP, STX16, STX2, STX7, STXBP6, SUCLA2, SUCLG1, SUCLG2, SUDS3, SUGP1, SUGP2, SUGT1, SUPT3H, SURF2, SURF4, SURF6, SWAP70, SYCE3, SYNCRIP, SYNJ2BP, SYNM, SYPL1, SYT1, SZT2, TACC3, TACSTD2, TAF12, TAF1B, TAF3, TAF5, TAF8, TAF9, TALDO1, TAOK3, TAP2, TAPT1, TARDBP, TBC1D1, TBC1D15, TBC1D22A, TBC1D23, TBC1D24, TBCK, TBL1X, TBP, TBX20, TBX22, TBX4, TBX5, TCF12, TCF3, TCF7L2, TCIRG1, TCOF1, TCP1, TCP11L2, TDP2, TDRD3, TEAD1, TEAD4, TECTA, TEF, TENM1, TENT4A, TENT5C, TERF2IP, TERT, TES, TET2, TFAM, TFAP2D, TFEB, TFIP11, TFRC, TGFB2, TGFBR2, TGIF1, TGM2, THADA, THAP5, THOC5, THRA, THRAP3, THY1, TIAM2, TIMMDC1, TIMP3, TIRAP, TK2, TLE4, TLL1, TMC2, TMED3, TMEM120B, TMEM123, TMEM128, TMEM131, TMEM164, TMEM178B, TMEM183A, TMEM184B, TMEM208, TMEM41B, TMEM53, TMLHE, TMSB4X, TMX4, TNC, TNFAIP1, TNFRSF10B, TNFRSF19, TNFRSF1B, TNFSF13B, TNKS2, TNNC1, TNNI3K, TNNT2, TNS1, TNS3, TOB2, TOLLIP, TOM1, TOM1L2, TOMM7, TOP1, TOP2A, TP53INP1, TP63, TPD52L2, TPH2, TPI1, TPRA1, TPST2, TPT1, TPX2, TRA2A, TRA2B, TRABD, TRAF7, TRAIP, TRAP1, TRAPPC2, TRAPPC3, TRAPPC6B, TREM2, TREML2, TRHR, TRIB2, TRIM55, TRIM59, TRIM7, TRIM71, TRMT6, TRMU, TRPC3, TRPC4AP, TRPV1, TSC22D1, TSG101, TSHB, TSKU, TSPAN1, TSPAN12, TSPAN14, TSPAN3, TSPO, TTC27, TTC7A, TTC7B, TTLL12, TUBB1, TUBB2B, TUBB6, TVP23B, TWF2, TXNL4B, TXNRD1, TXNRD3, TYR, TYRO3, U2AF1, UBA2, UBE2A, UBE2D1, UBE2D3, UBE2E3, UBE2F, UBE2G1, UBE2H, UBE2L3, UBE2V1, UBE3C, UBE4A, UBIAD1, UBL3, UBL7, UBN2, UBXN10, UCHL1, UCHL5, UCK2, UCP3, UEVLD, UGDH, UGT8, UNC5B, UNC5C, UQCR11, URM1, USF3, USO1, USP15, USP2, USP28, USP47, USP6NL, USPL1, UVRAG, VAC14, VAMP1, VAMP7, VAV3, VCAN, VCF1, VCL, VCPIP1, VDAC2, VEGFA, VGLL2, VGLL4, VIM, VIT, VKORC1L1, VMA21, VPS18, VPS39, VPS41, VPS45, VPS4B, VSX2, VTI1A, WAPL, WASHC1, WBP4, WDFY1, WDR1, WDR3, WDR43, WDR44, WDR48, WDR59, WDR77, WDR91, WEE1, WIPI2, WNT3, WNT3A, WNT4, WNT5B, WNT7A, WNT9A, WRAP73, WWC1, WWOX, WWP1, WWP2, XK, XKR8, XPA, XPO1, XPO7, XRCC6, XRN2, YAF2, YBX3, YES1, YIPF7, YME1L1, YTHDC1, YTHDF3, YWHAB, YWHAG, YWHAH, YWHAZ, YY1, ZBED4, ZBTB34, ZC3H11A, ZC3H14, ZC3H15, ZC3H3, ZC3HAV1, ZC3HC1, ZDHHC13, ZDHHC8, ZEB1, ZFHX3, ZFP64, ZIC1, ZMAT5, ZNF277, ZNF365, ZNF384, ZNF692, ZNF706, ZNF800, ZP3, ZPBP2
